Paper: PMC7582844
Gene lists read by software from the paper's tables and supplementary files (Rummagene). Names were converted to human gene symbols, whatever the organism studied; row order is not kept.

Column: 41598_2020_75023_MOESM1_ESM.docx-1-Soil_Horizon1
Caption: twentieth century, resulting in detailed maps, photographs, and stratigraphic records of the site7 (Section **S1**)  Supplementary Information
Genes (8): C12orf57, C2, C3, C4A, C5, C6, C7, C9
